Paper: PMC13713625
Source: Rummagene, which extracts columns of genes from supplementary tables. Genes are given as human symbols even where the study used another organism, and not in the table's order.

Column: v1.xml-TABLE_2-Gene
Genes (50): ACTC1, ADAMTSL1, ALCAM, ANLN, BCAT1, C12orf75, CCN2, COL11A1, COL4A1, COL4A2, COL8A1, COTL1, CRIM1, DKK1, EDIL3, FBN2, GLIPR1, GLS, HAPLN1, HMGN2, ID1, IGFBP3, LGR4, LMO7, LOXL2, LUM, MALL, MARCHF4, MET, MFAP5, MMP3, NEK7, NOMO3, NQO1, OXTR, PEG10, PODXL, POSTN, PRC1, PSAT1, SERPINE1, STMN1, SULF1, TOP2A, TPM1, TRNP1, TUBA1C, TUBB4B, TUBB6, UCHL1

Column: v1.xml-TABLE_2-Gene_1
Genes (50): ABCA1, ADH1B, APCDD1, ATP2A3, BRINP1, C1QTNF5, CCN5, CEBPB, CLEC2B, DMKN, DPT, DUSP4, ELAPOR2, EVC, FABP3, FAM20A, FBLN7, GLDN, IFITM1, KIF13B, LRRN4CL, MBP, NGFR, NOMO1, NTN1, OSR1, PDGFD, PDGFRL, PDPN, PLXDC2, PSG1, PTGDS, RARRES2, RCAN2, RSPO3, SECTM1, SERPING1, SFRP1, SHISAL1, SLC40A1, SOCS3, SPON1, STC1, STEAP4, SVEP1, SVIL, TLR4, TMEM176A, TMEM176B, TNFRSF14

Column: Table2.xlsx-Sheet2-Supplementary_File_1_Differentially_expressed_genes_DEGs_between_patient_and_control_samples_identified_at_Z_2_and_locfdr_0_20
Genes (1219): A2M, AARS1, ABCA1, ABCA13, ABCA5, ABCA6, ABCA9, ABCB4, ABHD2, ABI3BP, ABL1, ABL2, ABR, ACACB, ACAD10, ACADVL, ACAT2, ACKR3, ACP5, ACTC1, ACVRL1, ADAM19, ADAM33, ADAMTS1, ADAMTS12, ADAMTS2, ADAMTSL1, ADCY1, ADCY9, ADD2, ADGRD1, ADGRE5, ADH1B, ADIRF, ADM2, AHCY, AHRR, AKR1C1, AKR7A2, ALCAM, ALDH1A1, ALDH1A3, ALDH1L2, ALDH3A2, ALDH3B1, ALYREF, ANGPT1, ANKH, ANKRD10, ANKRD9, ANLN, ANP32E, AOX1, AP1G1, AP1S1, APCDD1, APLP1, APMAP, APOBEC3B, APOD, APOE, APOL1, APPL2, ARHGAP11A, ARHGAP18, ARHGAP31, ARHGDIB, ARHGEF2, ARID5A, ARID5B, ARL4C, ARL6IP1, ARMC9, ARNT2, ARPC1A, ARPC3, ARPC5, ARRDC3, ARSG, ASAP1, ASAP3, ASCC3, ASF1B, ASNS, ASPM, ATAD2, ATF5, ATOH8, ATOSA, ATP2A3, ATP8B4, AURKA, AXIN2, AXL, AZIN1, B4GALNT1, B4GALT1, B4GALT5, BANF1, BBS1, BCAR3, BCAS1, BCAT1, BCL2L11, BCL6, BCLAF1, BDKRB1, BDNF, BICC1, BIRC5, BLCAP, BMAL2, BMF, BMP2, BMPER, BRINP1, BTG1, BUB1, BUB1B, C10orf105, C11orf96, C12orf75, C1QTNF1, C1QTNF3, C1QTNF5, C1RL, C1orf115, C2, C6orf62, CABLES1, CAPZA1, CASP1, CASP12, CASTOR2, CAV1, CAV2, CBLB, CBX1, CBX6, CBX7, CC2D2A, CCBE1, CCDC8, CCDC88A, CCN2, CCN3, CCN5, CCNA2, CCNB1, CCNB2, CCT3, CCT4, CCT5, CCT6A, CCT7, CCT8, CD14, CD302, CD74, CDC14B, CDC20, CDC27, CDC42EP3, CDC6, CDCA2, CDCA3, CDCA5, CDCA8, CDH18, CDH2, CDH8, CDIPT, CDK1, CDK2AP1, CDK6, CDKL1, CDKN1C, CDKN3, CEBPB, CEBPD, CELF2, CEND1, CENPE, CENPF, CENPN, CENPO, CENPU, CEP170, CEP20, CEP55, CERT1, CFB, CFH, CFL2, CFLAR, CHDH, CHI3L1, CHLSN, CHPF, CHST15, CIP2A, CITED2, CKAP2, CKAP2L, CKAP4, CKAP5, CKS1B, CKS2, CLCN7, CLDN23, CLEC12A, CLEC14A, CLEC2A, CLEC2B, CLIP2, CLN3, CLN5, CLSPN, CMTM3, CNN1, CNST, CNTN1, CNTN3, COBLL1, COL11A1, COL13A1, COL18A1, COL23A1, COL4A1, COL4A2, COL5A1, COL7A1, COL8A1, COLEC12, COPG2, COPS6, CORO1C, CORO7, COTL1, CPM, CPQ, CPXM1, CPXM2, CREB3L1, CREB3L2, CREG1, CRIM1, CRIP1, CSE1L, CSGALNACT2, CSMD2, CSPG4, CSRP1, CSRP2, CST3, CTHRC1, CTNS, CTPS1, CTSC, CTSF, CTSH, CYGB, CYP26B1, CYP27A1, CYP2U1, CYP7B1, CYYR1, DAAM2, DAB1, DAB2IP, DAPK1, DBN1, DCBLD2, DCLK1, DDAH1, DDI2, DDIT4, DDIT4L, DDX1, DDX21, DDX39A, DDX39B, DEK, DEPDC1, DEPP1, DHRS7, DIAPH1, DIAPH3, DKK1, DKK2, DLGAP5, DMKN, DMPK, DNAJB4, DNAJC6, DNAJC9, DNM1, DNMT1, DOCK1, DOCK10, DOCK4, DPP7, DPT, DRAP1, DSP, DUSP4, E2F7, EBF1, EBF3, EBF4, EBNA1BP2, ECT2, EDIL3, EDNRA, EEPD1, EFEMP1, EFNB2, EGR1, EHD1, EIF2S2, EIF3B, EIF4E3, EIF5A, EIF6, ELAPOR2, ELL2, ELN, EMB, EMC1, EMCN, EMILIN2, EMP3, ENAH, ENC1, ENDOD1, ENPP1, ENPP4, ENPP5, EPB41L1, EPB41L2, EPG5, EPHA2, EPHX1, EPRS1, EPS8, ERAP2, ERBIN, ERLIN1, ERRFI1, ESYT1, ETS2, EVA1A, EVA1B, EVC, EWSR1, EXOSC9, EXT2, EZR, F2R, F2RL2, F3, FABP3, FABP5, FAM167B, FAM20A, FAM20C, FANCI, FARSB, FAT1, FAXDC2, FBLN7, FBN2, FBXO32, FBXO44, FCGRT, FEN1, FERMT2, FGD4, FGF2, FGF5, FHL2, FIBIN, FLNB, FLNC, FMN2, FMNL2, FMOD, FN3KRP, FNDC1, FNDC4, FOS, FOSL1, FOXD1, FOXM1, FOXN3, FOXP2, FOXQ1, FRAS1, FUBP1, FUS, FUT8, FXYD5, FYCO1, FZD6, FZD7, G3BP1, GAA, GABARAPL1, GAL3ST4, GALNT1, GALNT10, GALNT2, GALNT5, GALNT6, GARS1, GASK1B, GFPT1, GGH, GJC1, GLDN, GLI2, GLIPR1, GLO1, GLS, GMFB, GNAI3, GNB4, GNG12, GNPTAB, GNPTG, GPAT2, GPC1, GPR153, GPR37, GPRC5A, GPRC5B, GPX1, GPX8, GREB1L, GRIK2, GRP, GSDMD, GSPT1, GSTM2, GSTP1, GSTT1, GTSE1, GULP1, GUSB, GYPC, H2AX, H2AZ1, H6PD, HAPLN1, HAS2, HBP1, HDAC5, HERC3, HJURP, HLA-DRA, HLA-DRB1, HMGA1, HMGA2, HMGB2, HMGN1, HMGN2, HMMR, HNRNPD, HNRNPDL, HNRNPH1, HNRNPH3, HNRNPM, HNRNPR, HOXA10, HOXA7, HOXA9, HOXC10, HPS1, HR, HSD3B7, HSPA1A, HSPA2, HSPA4, HSPB1, HSPB3, HSPB6, HSPB7, HSPD1, IARS1, ID1, ID2, ID3, ID4, IDUA, IER2, IER3, IFI27, IFI6, IFITM1, IFNGR1, IGFBP2, IGFBP3, IGFBP6, IGFN1, IGSF10, IKBIP, IL16, IL6, IL7R, ILF2, ILF3, INHBA, INHBB, IQGAP3, IRF2BPL, IRS1, IRX6, ISLR, ITGA2, ITGA3, ITGA4, ITGA6, ITGB8, ITGBL1, ITPK1, ITPR3, JAM2, JPT1, JPT2, JUNB, JUND, KANK1, KCNE4, KCNIP3, KCNJ2, KCNMA1, KDELR3, KDSR, KHDRBS1, KHDRBS3, KIAA0930, KIAA1549L, KIF11, KIF13B, KIF14, KIF15, KIF18A, KIF18B, KIF20A, KIF20B, KIF22, KIF23, KIF2C, KIF5B, KIFC1, KIT, KLF13, KLF9, KLHL24, KLHL5, KNL1, KPNA1, KPNA2, KPNB1, KREMEN1, KRT19, KRT7, KRTAP1-5, L1TD1, LACC1, LAMC3, LAPTM5, LARP7, LBH, LDB2, LEPR, LEPROT, LGALS3BP, LGALS9, LGR4, LGR5, LIMCH1, LIMK1, LITAF, LMAN1, LMBRD1, LMNB1, LMNB2, LMO7, LMOD1, LOXL1, LOXL2, LOXL4, LPCAT3, LPIN1, LRIG1, LRP3, LRP5, LRRC15, LRRC2, LRRC59, LRRN4CL, LSM4, LUM, LY6E, LYNX1, LYST, LZTS1, MAD2L1, MAF, MAFB, MALL, MAN1A1, MAN1C1, MAN2B1, MAP1B, MAP2K3, MAP3K12, MAP3K20, MAP7, MAPK13, MAPRE1, MARCHF4, MARK1, MARS1, MASP1, MATN2, MBNL1, MBP, MC4R, MCAM, MCM2, MCM3, MCM4, MCM5, MCM6, MCM7, MCOLN3, MCU, MDM2, MEDAG, MEGF6, MEGF8, MELK, MET, MFAP5, MGP, MICAL1, MIF, MIMS2, MITF, MKI67, MLLT1, MLLT11, MLLT6, MLPH, MMP3, MN1, MOB3B, MRGPRF, MSH2, MT1E, MT2A, MTCL1, MTHFD1, MTHFD1L, MTHFD2, MTPN, MTSS1, MTUS1, MX1, MX2, MYBL1, MYBL2, MYLIP, MYO19, MYO1B, NAGLU, NAMPT, NATD1, NAV1, NAV3, NBL1, NBN, NBPF10, NBPF14, NCALD, NCAM1, NCAPD2, NCAPG, NCAPG2, NCAPH, NCBP1, NCEH1, NDC80, NEK2, NEK7, NEK9, NEO1, NET1, NFATC4, NFIL3, NFKBIZ, NGFR, NHSL3, NIBAN1, NIPAL2, NIPAL3, NIPSNAP3A, NLN, NMB, NME1, NME4, NOMO1, NOMO2, NOMO3, NOP53, NPC1, NPTN, NPTX1, NPTX2, NQO1, NR4A3, NRAS, NRG1, NRP2, NSD2, NSMF, NT5DC2, NTN1, NUDT3, NUDT4, NUF2, NUSAP1, NUTF2, NXN, OAF, OAS2, OAS3, ODC1, OGA, OGFRL1, OLFML1, OLFML2A, OLFML2B, OSBP2, OSMR, OSR1, OSR2, OXTR, P2RX4, P4HA1, P4HA2, PACSIN2, PAICS, PARP8, PBK, PBXIP1, PCBP3, PCDH10, PCDH18, PCDH7, PCDHGA10, PCDHGA12, PCDHGB7, PCLAF, PCMT1, PCNA, PCOLCE2, PDGFC, PDGFD, PDGFRL, PDIA4, PDLIM5, PDLIM7, PDPN, PEAR1, PEG10, PERP, PFKP, PFN2, PGAP6, PGD, PGF, PGM2, PGR, PHACTR3, PHGDH, PHKG1, PHLDA1, PICALM, PIEZO1, PIGK, PIGT, PIM1, PIMREG, PITRM1, PKD1L2, PKIG, PLA2G4A, PLA2R1, PLAU, PLCD3, PLCE1, PLD1, PLEC, PLEK2, PLEKHA2, PLEKHA5, PLEKHB2, PLEKHG1, PLEKHM2, PLEKHO2, PLK1, PLOD3, PLPP1, PLSCR1, PLXDC1, PLXDC2, PLXNA2, PLXNC1, PMEPA1, PNRC1, PODN, PODXL, POLD2, POLQ, POMP, POMZP3, POR, POSTN, PPARD, PPARGC1A, PPDPF, PPFIBP2, PPL, PPP1R12A, PPP1R3C, PRC1, PRCP, PRDM1, PRDX3, PRDX6, PREB, PRELID1, PRELP, PREX2, PRKDC, PROS1, PRR11, PRR16, PRRC1, PRRX2, PRSS23, PRXL2A, PRXL2C, PSAT1, PSD3, PSEN2, PSG1, PSG4, PSKH1, PSMB1, PSMB7, PSMD2, PSRC1, PTBP1, PTGDS, PTGES3, PTGFR, PTGIS, PTHLH, PTP4A1, PTPN14, PTPRE, PTPRF, PTPRN, PTPRU, PTTG1, PVR, PXK, PXN, PYCR1, PYGL, QPRT, RAB11FIP3, RAB3IL1, RAC2, RACGAP1, RAD21, RAN, RANBP1, RANGAP1, RAP1B, RAP2B, RAPGEF6, RARRES2, RARS1, RASA1, RASA3, RASA4, RASAL2, RASD1, RASEF, RASGRF2, RASSF8, RBP1, RCAN1, RCAN2, REPIN1, RETSAT, RGS2, RGS3, RGS4, RGS7, RHBDD2, RHOC, RIMS2, RIN2, RIPOR2, RIPOR3, RNF13, RNF130, RNF144A, RNF157, RNPEPL1, ROBO2, ROCK1, ROR2, RPL35, RPSA2, RRAGD, RRAS2, RRM1, RRM2, RSPO3, RSU1, RTN1, RTN3, RUBCNL, RUNX3, S100A10, SACK1D, SACS, SAE1, SAMD11, SAPCD2, SARS1, SATB1, SCARA3, SCARF2, SCFD2, SCG5, SCIN, SCN1A, SCUBE3, SDC1, SDC2, SDK2, SEC13, SEC23A, SEC24D, SECTM1, SEL1L3, SELENOP, SEMA5A, SEMA7A, SEPTIN3, SERBP1, SERINC2, SERPINB6, SERPINB7, SERPINE1, SERPING1, SF3B3, SFPQ, SFRP1, SFRP2, SGO2, SGSH, SH2D4A, SH3BGRL3, SHC3, SHCBP1, SHISAL1, SHOX2, SHROOM3, SIAE, SIPA1L2, SKA3, SKP2, SLC16A3, SLC16A6, SLC17A5, SLC17A7, SLC1A3, SLC1A4, SLC1A5, SLC20A2, SLC22A23, SLC22A4, SLC25A23, SLC27A1, SLC29A1, SLC2A10, SLC2A3, SLC38A12, SLC38A4, SLC39A1, SLC39A8, SLC40A1, SLC43A3, SLC5A3, SLC67A1, SLC6A6, SLC7A1, SLC7A11, SLC7A5, SLC7A8, SLC8A1, SLC9A9, SLIT2, SMAD3, SMARCA2, SMC2, SMC4, SMIM3, SMIM43, SMTN, SMURF2, SNAI2, SNCA, SNRPA, SNX29, SNX33, SOCS3, SOD3, SORL1, SOS1, SOX10, SOX11, SOX4, SP9, SPAG5, SPATA13, SPDL1, SPHK1, SPOCK1, SPON1, SPP1, SPRY1, SPTBN1, SQOR, SREBF1, SRP9, SRSF1, SRSF2, SRSF3, SSC5D, SSR1, SSR3, SSRP1, SSTR1, SSX2IP, ST3GAL1, ST6GALNAC6, STARD13, STAT3, STAT5B, STC1, STEAP1, STEAP2, STEAP3, STEAP4, STIL, STING1, STK17A, STK17B, STMN1, STMN2, STON1, STON2, SULF1, SV2A, SVEP1, SVIL, SYNC, SYNCRIP, SYNDIG1, SYNPO2, TACC3, TAFA2, TAGLN, TARDBP, TARS1, TBC1D16, TBC1D17, TBC1D8, TCEA1, TCF19, TCN2, TCP1, TEAD1, TENM2, TENM3, TENT5A, TES, TFAP2C, TGIF1, TGM2, THBD, THOC3, TIMP3, TK1, TLN2, TLR4, TMEM127, TMEM140, TMEM176A, TMEM176B, TMEM263, TMEM38B, TMEM63A, TMEM65, TMEM98, TMPO, TMT1A, TMTC1, TMTC4, TNFRSF10D, TNFRSF11B, TNFRSF14, TNFRSF21, TNFSF12, TNS1, TNXB, TOP2A, TP53I11, TP53I3, TP53INP1, TPCN1, TPM1, TPM2, TPX2, TRA2B, TRIM28, TRIM58, TRIO, TRIP13, TRNP1, TROAP, TRPV2, TSC22D1, TSC22D2, TSLIG3A, TSPAN13, TSPAN18, TSPAN9, TTK, TUBA1C, TUBB2A, TUBB3, TUBB4B, TUBB6, TXN, TXNIP, TXNRD1, TYMP, TYMS, UACA, UAP1, UBAC2, UBE2C, UBE2N, UBE2S, UCHL1, UGGT1, UGP2, UHMK1, UHRF1, UNC93B1, USP5, VASP, VAT1L, VCAN, VDR, VEGFB, VSIR, VSTM4, WARS1, WASL, WBP1L, WDFY1, WDR81, WIPI1, WSB2, XPO1, XPOT, XYLT1, YARS1, YWHAH, ZBTB4, ZBTB47, ZCCHC14, ZCCHC24, ZFP36, ZFTA, ZFYVE16, ZIC1, ZNF207, ZNF219, ZNF358, ZNF395, ZNF521, ZNF608, ZNF704, ZSWIM8, ZWILCH, ZWINT

Column: Table9.xlsx-Sheet1-Unnamed_1
Genes (32): ANLN, ASPM, BUB1B, CCNA2, CCNB1, CCT4, CCT5, CCT6A, CCT7, CDC20, CDK1, CENPF, DLGAP5, IL7R, ITGA4, KIF20A, KIF2C, KIT, MAPRE1, MCM4, NEO1, PCNA, PLK1, PXN, RRM2, SPP1, TCP1, TOP2A, TPM1, TPX2, VASP, WASL

Column: DataSheet1.pdf-0-Unnamed_0
Genes (8): FLT4, JAG1, KDR, MYH6, NKX2-5, NOTCH1, TBX1, TBX5

Column: Table10.xlsx-Sheet1-Unnamed_1
Genes (26): ABCA1, ABL1, ACVRL1, APOE, BMP2, CASP1, CEBPB, FOS, IL6, IRS1, KIT, LEPR, LRP5, MITF, NFATC4, PPARD, PPARGC1A, SFRP1, SOCS3, SOX10, SPHK1, SREBF1, STAT3, STAT5B, TLR4, VDR
